Paper: PMC9647118
Source: Rummagene, which extracts columns of genes from supplementary tables. Genes are given as human symbols even where the study used another organism, and not in the table's order.

Column: JCTH-11-231.nxml--Unnamed_1
Caption: facilitate DSB repair.41,42 The regulation of DNA repair pathways by HDACs is summarized in **Table 1**  Regulative functions of HDACs on DNA repair pathwaysHDAC 1/2HDAC3HDAC8HDAC4HDAC7HDAC9HDAC6*HDAC10SIRT1SIRT2SIRT3SIRT6SIRT7
Genes (12): SIRT1, SIRT6, SIRT2, HDAC9, HDAC7, HDAC6, SIRT7, HDAC3, HDAC10, HDAC4, SIRT3, HDAC8
